Gene lists read by software from the paper's tables and supplementary files (Rummagene). Names were converted to human gene symbols, whatever the organism studied; row order is not kept.

Genes (59): WDR4 TTC3 ZBTB21 TMEM50B IFNGR2 NDUFV3 PWP2 DYRK1A RRP1 DOP1B PSMG1 PAXBP1 HMGN1 SETD4 SH3BGR RCAN1 SIM2 TRAPPC10 ATP5PO PKNOX1 SMIM11 CBS PDXK CHAF1B SYNJ1 CFAP298 AGPAT3 CBR3 IFNAR1 DNAJC28 GATD3 BRWD1 CBR1 MRPS6 DONSON HLCS RUNX1 IFNAR2 SLC37A1 SIK1 GART GET1 RIPK4 SON U2AF1 CRYZL1 LCA5L CSTB C2CD2 HSF2BP ETS2 PRDM15 PIGP MORC3 RRP1B ITSN1 VPS26C IL10RB BACE2
Column: ADVS-12-2501734-s002.pdf-205-ENSG00000142207

Paper: PMC12079334 (part 4 of 4)
